Paper: PMC11576854 (part 2 of 2)
Source: Rummagene, which extracts columns of genes from supplementary tables. Genes are given as human symbols even where the study used another organism, and not in the table's order.

Column: 41420_2024_2230_MOESM5_ESM.xlsx-Table_S4-Unnamed_1
Genes (307): ACP1, AK4, AK6, AP2S1, AP3S1, APRT, ARL1, ARL2, ARL8A, ARPC5, ASB7, ATP5MF, ATP5MG, ATP5PB, ATP5PO, BOLA2, CACYBP, CALM3, CAP2, CAV1, CBX3, CBX5, CDIPT, CFAP20, CFL2, CHCHD3, CHP1, CHTOP, CIRBP, CLDN6, CMBL, CMPK1, CNIH4, COMMD2, COPZ1, COX4I1, COXFA4, CRABP1, CSNK1A1, CSRP2, CSTA, CYBC1, DAD1, DCD, DCP1A, DCTN5, DCXR, DERL1, DERL2, DHFR, DPM1, DPT, DSTN, EBP, EEF1B2, EEF1E1, EIF1AY, EIF3I, EIF3K, EIF4E, EIF5A, EIF6, EMC4, ERH, FCF1, FLG2, FTH1, GABARAP, GMFB, GNB3, GNPNAT1, GPX1, GPX4, GSTP1, H1-2, H1-5, H2AC12, H2AC21, H2AC4, H2AC7, H2AZ1, H2BC13, H2BC14, H2BC18, H2BC21, H2BC4, H3C1, H4C1, HACD2, HIGD1A, HMGA1, HMGB2, HNRNPDL, HNRNPH3, HRNR, HSD17B10, IFITM1, IGHMBP2, IRF4, ITPA, KCTD17, KCTD2, KCTD5, KDELR1, KDELR2, KHDC1L, KRT1, KRT10, KRT14, KRT16, KRT17, KRT18, KRT19, KRT2, KRT5, KRT6A, KRT6C, KRT72, KRT8, KRT9, LDHA, LDHB, LGALS1, LIN28A, LLPH, LOC102724023, LOC102724594, LSM12, LYPLA1, LYPLA2, MACROH2A1, MAGOH, MAIP1, MAP1LC3C, MGST1, MOB1B, MPDU1, MRPL21, MRPL24, MRPL47, MRPL49, MRPS10, MRPS17, MRPS34, MRTO4, MSMO1, MT-CO2, MT-ND1, MTFP1, MYL4, NDUFA13, NDUFA6, NDUFAB1, NIP7, NME1, NOLC1, NOP16, NPM3, NRAS, NUDC, NUDCD2, NUDT1, NUDT4, NUDT4B, OAT, ORMDL2, OTUB1, PARK7, PDGFA, PDHB, PFN1, PGAM2, PGRMC1, PIP, PKP1, PMVK, POLR2H, PPIAL4E, PPIB, PPM1B, PPP1CC, PPP2CB, PRDX3, PRDX4, PRDX5, PRPS2, PRXL2A, PSIP1, PSMA2, PSMB2, PSMB3, PSMB6, PSMD10, PSMD14, PTMA, PTS, QPRT, RAB11A, RAB14, RAB15, RAB18, RAB1A, RAB1B, RAB21, RAB35, RAB3B, RAB5A, RAB6A, RAB8A, RAP2B, RAP2C, RBM4B, RBPMS2, RCL1, RER1, RHEB, RHOC, RPA3, RPL18A, RPL21, RPL23A, RPL26, RPL27, RPL27A, RPL28, RPL29, RPL34, RPL37A, RPL7L1, RPLP1, RPLP2, RPS13, RPS15, RPS17, RPS24, RPS26, RPS27, RPS27L, RPS4Y1, RPS7, RRBP1, RSU1, RTRAF, S100A10, S100A8, SAP18, SBDS, SCD, SEC11A, SEC22B, SEC61B, SFXN1, SKP1, SLC25A1, SLC25A29, SLC25A6, SLC37A4, SLC66A3, SLIRP, SNRNP40, SNRPB2, SNRPD1, SNRPF, SPCS2, SPCS3, SPIN2A, SPTB, SRP14, SRP9, SRSF10, SRSF9, SSBP1, SSR3, SSR4, STOM, SUB1, TAF4, TAGLN2, TFAM, TIGAR, TIMM23, TMCO1, TMED10, TMED5, TMED9, TMEM11, TMEM258, TMEM33, TMEM41B, TMEM97, TMPO, TOMM22, TPT1, TRAPPC2L, TUBB2B, TWF2, TXN, TXNDC12, UBC, UBE2L3, UPP1, UQCR10, UQCRFS1, VPS29, YWHAE, YWHAG, YWHAH

Column: 41420_2024_2230_MOESM5_ESM.xlsx-Table_S4-Unnamed_2
Genes (279): AASS, ABCD3, ABCF1, ABCF2, ABLIM1, ACTA1, ACTG1, ACTN2, ACTR10, ACTR1A, AFAP1L1, AFG3L2, AHCY, AIFM1, AKAP8, ALDH18A1, ALPG, ANO5, AP2A1, AP3D1, AP3M2, ARFGEF2, ARHGAP1, ARHGEF12, ASCC3, ATP2A2, ATP6V1H, BGN, BLM, BMS1, BTK, BYSL, C16orf96, CAD, CALD1, CAND1, CCT4, CCT7, CDC123, CEBPZ, CEP89, CEPT1, CERS6, CFAP54, CHD4, CNOT1, CNTNAP4, COASY, COL12A1, COL1A1, COL1A2, COL5A2, COPB1, COPG1, CSNK1A1L, CTPS1, CUL4B, CYP2S1, DAAM1, DARS1, DCLK1, DDOST, DDX21, DDX46, DDX47, DES, DHCR7, DIRAS2, DKC1, DLST, DNAJA3, DNAJB6, DNAJC11, DNAJC13, DNM1L, DOCK4, DVL2, DYNC1H1, EFHD2, EFTUD2, EIF2AK3, EIF2S3, EIF3A, EIF3E, EIF3F, EIF4B, EIF4G1, EIF4G3, EPRS1, EPS8L2, ERLIN1, ESYT2, FANCI, FARSA, FBXO46, FLNA, GAK, GARS1, GART, GCN1, GEMIN4, GJA1, GNL3, GTPBP1, GTPBP4, H1-3, HAX1, HDAC7, HEATR1, HNRNPH2, HNRNPR, HSPH1, HUWE1, HYOU1, IARS1, IGF2BP1, IGF2BP2, IGF2BP3, ILK, IMPDH2, INTS2, IPO5, IQGAP1, JAK1, KARS1, KIF11, KPNA2, LARS1, LBR, LMNB2, LPCAT3, LRBA, LRPPRC, LYAR, MAPKAPK2, MARCHF10, MATR3, MCM7, MDH2, MDN1, MED23, MMS19, MROH8, MSH2, MSH6, MYBBP1A, MYH11, MYH7, MYL12B, MYO1E, MYO3B, MYO5C, NARS1, NAT10, NCLN, NGDN, NOC2L, NOC3L, NOC4L, NOM1, NOP2, NOP56, NSUN2, NUP160, NUP188, NUP205, NUP93, OPA1, OR6N2, ORC4, OXSR1, P4HA2, PABPC3, PABPC4, PATJ, PDCD11, PDCD6IP, PDLIM1, PDXDC1, PEX14, PEX5, PIBF1, PIP5K1A, PIP5K1C, PKP2, PKP3, POF1B, POLD1, POLQ, POLRMT, POTEF, PPP1CB, PPP1R12A, PPP1R9B, PPP2R1A, PPP2R2D, PRKDC, PRODH, PRORP, PRPF8, PRPS1L1, PSMD3, PSMD5, PTDSS1, PTDSS2, PTPA, PTPN2, PUM1, PYGB, QARS1, QPCTL, RANBP2, RARS1, RBBP7, RBM10, RBM25, RIOK1, RNF123, RPF2, RPN2, RSL1D1, RTCB, SARS2, SEC23A, SEC63, SERPINA10, SET, SETX, SF3B1, SIDT2, SLC16A1, SLC3A2, SLC7A5, SMC1A, SMOX, SNRNP200, SPECC1L, SPOCD1, SRGAP2C, SSB, STAT3, STT3A, TAOK3, TBCD, TBL3, THOC7, TJP2, TNPO3, TOP2B, TPCN1, TPD52L2, TPR, TRA2A, TRAF4, TRAP1, TRIM4, TUBA4B, TVP23C, UGGT2, UQCRC2, USO1, USP15, USP9X, UTP20, VIL1, VN1R5, VPS35, VPS35L, VPS4B, WARS1, WDR33, XPNPEP3, XPO5, XPO7, XPOT, XRN2, YARS1, ZNF292, ZSWIM6

Column: 41420_2024_2230_MOESM6_ESM.xlsx-Table_S5-Supplementary_Table_5_PRDM1α_and_PRDM1β_targeting_genes_list_related_to_Figure_5
Genes (68): ADAP1, ADGRV1, AGBL4, ANO9, ARID5B, ASPNAT, ATXN7L3, AUTS2, BNC2, BPTF, BRD10, CBX6, CCDC106, CDK13, CDK17, CHLSN, CNTNAP2, DHFR, DLGAP2, DLGAP4, DNM3, DPP9, EEFSEC, FARP1, GNG2, GRIK2, HBB, HBD, HOXC4, HS2ST1, HSPA1A, HSPA1B, HSPA1L, INO80, ITGB5, JADE2, KCNQ1, LSM2, LTBP1, MAD1L1, MBNL1, MICA, MSH3, NCAM1, NCOR2, OR51B5, PCDH15, PPP3CC, PRDM1, PRH1, PTPRN2, RANBP6, RASA4B, RYR2, SEMA3A, SMOC2, SP2, SPTBN1, TNRC6B, TRAPPC12, VPS52, ZBTB5, ZBTB7A, ZFHX4, ZNF282, ZNF521, ZNF580, ZNF581

Column: 41420_2024_2230_MOESM6_ESM.xlsx-Table_S5-Unnamed_1
Genes (1621): A3GALT2, AAMDC, AASDH, ABCA13, ABCA3, ABCA4, ABCA5, ABCB10, ABCB5, ABCC5, ABHD17C, ABHD4, ABITRAM, ABLIM1, ABLIM2, ABLIM3, ACACB, ACAD10, ACAD11, ACADM, ACAP2, ACOX3, ACP7, ACSF2, ACTR5, ACVR1B, ACVR2B, ADAM28, ADAM32, ADAMTS3, ADAMTS7, ADAP2, ADCY10, ADCY9, ADD3, ADGRE2, ADGRL2, ADGRL3, ADH7, ADIPOR2, ADNP, ADRA1B, AEBP2, AFF3, AFG2A, AGAP1, AGTPBP1, AIMP2, AK4, AK5, AK9, AKAP12, AKAP13, AKAP6, AKAP7, AKAP8, AKIRIN1, AKNAD1, AKT2, AKT3, ALDH16A1, ALG9, ALK, AMD1, ANGPT1, ANK2, ANKFN1, ANKFY1, ANKHD1, ANKHD1-EIF4EBP3, ANKRD10, ANKRD11, ANKRD18A, ANKRD26, ANKRD30A, ANKRD30BL, ANKRD34A, ANKRD53, ANKS1B, ANO10, ANO4, ANO6, ANXA10, ANXA4, ANXA7, AOAH, AP1G2, AP1M2, AP2A2, AP2B1, AP3B1, APBA2, APIP, ARB2A, ARFGAP1, ARFGAP3, ARFIP1, ARG2, ARHGAP17, ARHGAP21, ARHGEF16, ARHGEF7, ARL2BP, ARMC9, ARMS2, ARPC1B, ARPP21, ARRB1, ARSJ, ARVCF, ASAP2, ASB1, ASB18, ASCC3, ATAT1, ATG2B, ATM, ATP10A, ATP10B, ATP11A, ATP1B1, ATP1B3, ATP2B3, ATP5F1D, ATP6V0D1, ATP6V0D2, ATP8A2, ATRX, AUH, AVEN, AVPI1, AXIN1, AXL, B3GLCT, BAALC, BAAT, BACC1, BANF2, BANK1, BAZ1A, BBC3, BBS1, BBS7, BBS9, BBX, BCAS3, BCAT1, BCL2, BCL3, BCL6, BFSP1, BICD2, BICRA, BIRC2, BIRC6, BMP1, BMP4, BMPER, BMPR1A, BOLA2, BST1, BTBD10, BTBD9, C10orf143, C10orf71, C11orf91, C12orf57, C17orf67, C19orf38, C19orf53, C2CD2, C2CD4B, C2CD5, C5orf22, C5orf58, C6orf132, C8orf34, C8orf48, C8orf58, CACNA1A, CACNA1B, CACNA1C, CACNA1E, CACNG7, CADM1, CADM2, CADPS, CAMK2B, CAMTA2, CAPN11, CAPN2, CAPN7, CAPZA1, CARD11, CASQ1, CBARP, CCDC18, CCDC198, CCDC33, CCDC47, CCDC6, CCDC7, CCDC88A, CCDC90B, CCDC92, CCDC97, CCDC9B, CCM2, CCND2, CCNI, CCNL1, CCNY, CCR3, CCSER1, CCT6B, CD101, CD200, CD200R1L, CD226, CD38, CD44, CD59, CD6, CDC14B, CDC34, CDC40, CDC42EP2, CDH10, CDH12, CDH13, CDH4, CDH8, CDS2, CEACAM19, CELF2, CELF4, CEND1, CENPN, CENPP, CEP135, CEP162, CEP95, CERS3, CERS6, CETP, CFAP299, CFAP52, CFAP54, CFAP77, CGNL1, CHAD, CHD1L, CHD5, CHD9, CHMP4C, CHN1, CHRM2, CHRM5, CHST8, CHST9, CHSY1, CHSY3, CHTF8, CIAPIN1, CIMAP2, CIT, CKMT1A, CLDN16, CLIC1, CLNK, CLSTN2, CLTCL1, CLU, CLUL1, CLVS1, CLYBL, CMBL, CMC2, CMKLR1, CMSS1, CNKSR2, CNNM4, CNTN4, CNTN5, CNTNAP4, COBL, COG5, COL14A1, COL18A1, COL19A1, COL4A1, COL6A5, COL8A1, COMMD9, COMP, COPG2, COQ9, CORIN, CPE, CPLX2, CPNE4, CPOX, CPQ, CPSF1, CRACD, CRAT, CREBRF, CRHR2, CROT, CRYBG3, CSAD, CSF2RA, CSMD2, CSPP1, CSRNP3, CT45A1, CT45A5, CT45A6, CT45A7, CT45A8, CTAGE15, CTBP1, CTDNEP1, CTDSP2, CTDSPL2, CTNNA2, CTNNA3, CTNNBL1, CTNND2, CTPS1, CUL3, CUX1, CX3CL1, CYB561D1, CYB5A, CYB5R4, CYP39A1, CYP4Z1, CYTH4, DAAM2, DAB1, DACH2, DAGLB, DCAF10, DCAF4, DCC, DCTN2, DCTN4, DDAH2, DDIT3, DDX18, DDX5, DEFB108B, DEFB109B, DEMA1, DENND10, DENND1A, DENND2A, DENND2B, DENND3, DENND5A, DEUP1, DGKD, DGKE, DGKH, DGKI, DHRS13, DHX40, DHX58, DIP2A, DIP2B, DISP3, DLG2, DLG4, DLGAP1, DLGAP5, DLX5, DMD, DNAH6, DNAH8, DNAI3, DNAJB11, DNAJB7, DNAJC1, DNASE1, DOCK1, DOCK2, DOCK3, DPEP1, DPP3, DPT, DPYD, DRC8, DROSHA, DSC1, DSCAML1, DSG1, DST, DTWD2, DUT, DVL2, DYNC2H1, DYRK1A, ECE1, EDEM3, EEF2KMT, EFNA5, EHD2, EIF2S3, EIF4E3, EIF4H, EIPR1, ELAVL2, ELFN2, ELL, ELMO1, ELP1, ELP2, ELP5, EMC9, EN2, ENTREP2, EPB41L1, EPB41L3, EPC2, EPHA2, EPHA6, EPHB2, EPHX2, EPOR, EPPK1, ERAP2, ERBB4, ERC2, ERGIC1, ERN1, ESF1, ESPL1, ESPNL, ESR2, ESRRG, ETFA, ETS2, ETV1, ETV6, EXOC4, EXOG, EXT1, EYA3, EYS, F13A1, FAH, FAIM2, FAM117B, FAM120A, FAM163A, FAM171B, FAM221A, FAM228B, FAM47E, FAM47E-STBD1, FAM90A7, FAM9C, FANCL, FANK1, FBLIM1, FBLN1, FBXL17, FBXL4, FBXO21, FBXW11, FBXW7, FCHO2, FDFT1, FER, FGD5, FGF14, FGF20, FGF5, FGFR2, FHDC1, FILIP1, FITM1, FKBP15, FLNC, FLOT2, FMNL1, FMNL3, FN3K, FOXK2, FOXP3, FOXQ1, FPGT-TNNI3K, FRA10AC1, FREM1, FRMD5, FRMD6, FSD2, FSHR, FSIP1, FST, FSTL4, FSTL5, GABARAP, GABBR2, GABRA2, GABRA3, GABRA5, GABRB1, GABRB2, GABRG3, GADD45G, GAK, GALNT12, GALNT13, GALNT16, GALNT18, GALNT7, GALNT8, GALNTL6, GALR3, GAPVD1, GARNL3, GATA3, GATAD2A, GBF1, GBP7, GCAT, GCNT2, GCNT4, GDPD4, GFPT2, GGTLC2, GIMAP6, GIT2, GLCCI1, GLG1, GLI2, GLRA1, GLRA3, GMDS, GMPPA, GNG12, GNG4, GNL1, GOLGA6C, GOLGA6D, GPBP1L1, GPC5, GPHB5, GPLD1, GPM6A, GPNMB, GRAMD1B, GRAMD4, GRB10, GREM2, GRID1, GRID2, GRIK5, GRIN1, GSTCD, GTF2B, GUCD1, GUCY1A2, GULP1, GXYLT1, GZMK, GZMM, H2BC9, H3C7, H4C6, H4C7, H4C8, HAUS8, HDAC2, HDAC4, HDAC8, HDGFL2, HDLBP, HEATR4, HEATR5B, HECTD2, HECW1, HECW2, HEPACAM2, HERC2, HES5, HFM1, HLA-C, HLA-G, HLF, HLX, HMCN1, HMGXB3, HNF1B, HNRNPU, HOMER2, HPSE2, HR, HRH4, HSPA13, HSPA8, HTR6, HTRA1, HTT, IBA57, ICA1, ICAM1, ICAM4, ICAM5, IDH3G, IFI30, IFT88, IGF1R, IGHMBP2, IGSF3, IGSF5, IHO1, IL1RAPL1, IL34, IL5, IL6, IMMP2L, INA, INAFM2, INCA1, INPP5B, INS, INS-IGF2, INSL6, INTS2, IPCEF1, IPO11, IPO5, IPO7, IQCJ-SCHIP1, IQCK, IQGAP2, IRF1, IRF2BP2, IRF4, IRX5, ITFG1, ITGA6, ITGA9, ITGB6, ITGBL1, ITIH4, IVD, JADE1, JAKMIP3, JAZF1, JPH3, JPH4, KAT2B, KAT5, KATNAL1, KCNA10, KCNB2, KCNH1, KCNH7, KCNIP4, KCNJ12, KCNJ6, KCNK3, KCNMB4, KCNN3, KCNT2, KCTD8, KDELR3, KDM4B, KDM4C, KDSR, KEL, KHDRBS1, KIAA0319, KIAA0319L, KIAA0513, KIAA0586, KIAA0825, KIAA1549, KIAA1549L, KIAA1614, KIDINS220, KIF11, KIF13A, KIF16B, KIF1C, KIF21A, KIF23, KIF25, KIF26B, KIF5A, KIF6, KIF7, KITLG, KLF12, KLF5, KLHL29, KLHL30, KLHL8, KLRG2, KNOP1, KPNA5, KRR1, KRT16, KRT39, KRTAP19-7, KRTAP4-7, KSR2, LAMA2, LAMA3, LAMA5, LAMB1, LARP1, LCA5, LCA5L, LCMT2, LCOR, LDLR, LDLRAD4, LEO1, LGALS1, LGI3, LGR4, LHCGR, LHFPL3, LHX6, LIF, LIMCH1, LIMS2, LINGO2, LIX1L, LMBR1, LMNTD1, LNPEP, LONP1, LPIN2, LRBA, LRCH2, LRMDA, LRP1, LRP1B, LRRC3, LRRC49, LRRC69, LRRC73, LRRTM1, LSAMP, LTA, LTBP4, LY9, LYPD1, LYPD3, LYZ, MAB21L2, MACROD2, MADD, MAFK, MAGEB18, MAL, MAN1B1, MANBA, MAP3K13, MAP3K5, MAP3K7, MAP6, MAPDA, MAPK10, MAPK4, MAPRE2, MAPT, MARCO, MAST1, MAST2, MAST3, MATCAP2, MBD5, MBD6, MBP, MCC, MCF2L, MCM10, MCM8, MCOLN2, MCU, MDC1, MECOM, MED12L, MED27, MED4, MEF2C, MEGF10, MEGF11, MEGF9, MEIS2, METAP1D, METTL14, METTL5, MFSD2A, MGAM, MICALL1, MICU2, MIDEAS, MIDN, MIGA1, MIGA2, MINPP1, MITF, MLF2, MLIP, MLLT1, MMS22L, MOB1A, MOB3B, MORC3, MORN1, MORN3, MOV10L1, MPC1, MPZL1, MROH5, MRPL18, MRPS18B, MS4A6A, MSANTD4, MSH2, MSH5, MTCL2, MTERF4, MTMR12, MTMR3, MTRES1, MTREX, MTTP, MTUS2, MUC12, MUC17, MUSTN1, MVP, MXRA7, MYBPH, MYH10, MYH15, MYO10, MYO18A, MYO1B, MYO1D, MYO3A, MYO5A, MYO5C, MYO9A, MYO9B, MYOCD, MYOD1, MYOM2, MYRIP, MYT1L, NAA20, NAA40, NACC1, NALCN, NALF1, NARS1, NBDY, NBPF10, NBPF20, NBPF8, NBPF9, NBR1, NCAM2, NCAPD3, NCMAP, NCOA3, NCOA6, NCOR1, NDRG3, NDUFA1, NEDD4L, NEDD9, NEK11, NELL2, NFATC3, NFIB, NFIX, NGLY1, NHSL1, NID2, NLGN1, NLN, NLRP4, NMNAT3, NOG, NOL12, NOL4, NOS3, NOTCH1, NPHS1, NPIPA7, NPIPA8, NQO2, NR1D1, NR3C2, NR4A2, NRDC, NRG1, NRSN1, NRSN2, NSD1, NUBPL, NUDCD3, NUDT6, NUGGC, NUMB, NUMBL, NUP107, NUP50, NUP93, NUP98, NXNL1, NXT1, OAS1, OAZ2, OBSCN, ODAD2, OGN, OPCML, OR10P1, OR1M1, OR1S1, OR1S2, OR2D3, OR2L13, OR2L8, OR4Q3, OR5M8, OR7E24, OR8J1, OTOP3, OXSM, P2RY12, P2RY2, PAG1, PALM2AKAP2, PANK1, PANO1, PAPPA, PAPSS1, PAPSS2, PARD3, PARD3B, PARP1, PARP4, PATJ, PBRM1, PCARE, PCBP2, PCCB, PCDH1, PCDH11Y, PCED1B, PCNX2, PCP4, PDCD10, PDE10A, PDE11A, PDE2A, PDE4C, PDE4D, PDE5A, PDE7A, PDE8A, PDGFA, PDGFB, PDGFC, PDHX, PDK1, PDLIM2, PDSS2, PDXK, PDZRN3, PEAR1, PER1, PEX14, PFN4, PGAP2, PGLYRP1, PHF12, PHF14, PHF2, PHF21B, PHF23, PIBF1, PIEZO1, PIGK, PIH1D1, PIK3C2G, PIKFYVE, PIMREG, PIP5K1B, PIRT, PITPNB, PITPNC1, PKD1, PKD2, PKD2L2, PKHD1, PKIB, PKNOX1, PKP1, PLA2G6, PLAAT4, PLCB4, PLCH2, PLD1, PLEKHF1, PLEKHG5, PLEKHM1, PLEKHM3, PLOD2, PLPP1, PLS1, PLXDC2, PLXNA4, PM20D1, PMAIP1, PMEPA1, PMF1, PMF1-BGLAP, PMP22, PMS2, PNLDC1, PNLIPRP3, POGZ, POLG2, POLR2A, POLR3GL, POU3F1, POU3F2, POU4F1, POU6F2, PPARGC1B, PPEF1, PPFIA4, PPM1D, PPM1E, PPM1H, PPM1K, PPM1L, PPP1R10, PPP1R12B, PPP1R16B, PPP1R3F, PPP1R9A, PPP2R2B, PPP2R5C, PPP2R5E, PPP6R3, PRAMEF7, PRAMEF8, PRDM16, PREX2, PRKACB, PRKAR1A, PRKCA, PRKCG, PRKCH, PRKCQ, PRKG1, PRND, PRPF6, PRR15L, PRR23E, PRR3, PRR5L, PRR7, PRRC2C, PRSS16, PRUNE2, PSD3, PSG7, PSMB2, PSMD1, PSMD7, PSME1, PSME2, PSMG4, PTCHD3, PTEN, PTER, PTGFRN, PTPA, PTPN3, PTPN4, PTPN6, PTPRA, PTPRD, PTPRG, PTPRJ, PTPRM, PTPRO, PTPRT, PTPRU, PWWP2B, PYCARD, QKI, QRICH1, QSER1, QTMAN, RAB1A, RAB23, RAB27A, RAB31, RAB32, RAB3IP, RAB6B, RABGAP1L, RAC2, RAD18, RAD54B, RAD54L2, RAI1, RALGAPB, RANBP17, RAP1GAP2, RAPGEF5, RASA3, RASA4, RASGEF1A, RASGEF1C, RASGRF1, RASSF5, RBFOX1, RBM28, RBMS1, RBMS3, RBMXL3, RBPMS, RCC2, RDH13, RDX, REEP3, RFFL, RFT1, RFX3, RFX7, RGPD1, RGPD2, RGS6, RHOT1, RIMS2, RIN3, RING1, RIOX1, RIPK1, RIT2, RNASEH2C, RNASEK, RNF113A, RNF126, RNF144A, RNF150, RNF169, RNF175, RNF2, RNF217, RNF220, RNF31, RNF38, RNFT2, RNPS1, ROBO1, ROBO2, ROS1, RPA1, RPL10L, RPL36, RPL7L1, RPRD2, RPS19BP1, RPS6KA3, RPS6KC1, RPS8, RREB1, RSAD1, RSF1, RSPH4A, RTEL1, RTL4, RTN1, RUNX1, RYR3, SACK1D, SACK1G, SAMD10, SAMHD1, SAMTOR, SANBR, SAR1B, SARDH, SARM1, SBF2, SBNO1, SBNO2, SCCPDH, SCFD1, SCGB1A1, SCGN, SCHIP1, SCN11A, SCN2A, SDCCAG8, SDK1, SEBOX, SEC22A, SEC24A, SELENOO, SEMA3B, SEMA6B, SEMA6D, SEMG1, SERPINH1, SERPINI1, SETD2, SETD4, SETD5, SETX, SF3A3, SF3B1, SF3B3, SFTPA1, SFTPC, SGCA, SGTB, SH2D6, SH3BGR, SH3BP1, SH3GLB2, SH3RF3, SHANK2, SHC3, SHLD1, SHROOM3, SIAH3, SIRT4, SIX2, SIX3, SKI, SLC10A7, SLC12A1, SLC13A2, SLC14A2, SLC15A5, SLC16A1, SLC16A5, SLC17A7, SLC1A2, SLC25A1, SLC25A22, SLC25A24, SLC25A26, SLC25A27, SLC25A33, SLC25A36, SLC27A1, SLC2A13, SLC35E3, SLC35E4, SLC35F4, SLC35G6, SLC35H1, SLC38A12, SLC38A9, SLC39A4, SLC41A2, SLC41A3, SLC47A1, SLC4A4, SLC5A10, SLC61A1, SLC68A1, SLC6A1, SLC7A13, SLC7A5, SLC9A1, SLC9A9, SLC9C1, SLCO3A1, SLIT2, SLX1A, SLX1B, SMAD3, SMAD7, SMARCA4, SMARCB1, SMURF1, SMYD1, SMYD3, SNED1, SNPH, SNRK, SNRPD3, SNTG1, SNTG2, SNX14, SNX24, SNX29, SNX8, SOBP, SORBS2, SORCS1, SORCS2, SP1, SPARC, SPATA4, SPATC1, SPATS2L, SPDYE3, SPECC1L, SPEF2, SPEG, SPG21, SPIDR, SPIRE1, SPMAP2, SPMAP2L, SPNS3, SPON1, SPRED2, SPRR2B, SPRY3, SRBD1, SRCIN1, SRGAP2B, SRL, SRPK3, SSBP3, SSBP4, SSH2, SSR4, SSTR5, ST3GAL2, ST6GAL1, ST6GAL2, ST7, STAM2, STAT4, STIM2, STK24, STK3, STK31, STK32B, STK33, STK38, STON1-GTF2A1L, STPG2, STRN, STT3A, STX2, STXBP4, STXBP6, SULT1A3, SULT1A4, SULT6B1, SUMO1, SWSAP1, SYNCRIP, SYNDIG1L, SYNE1, SYNJ1, SYNPR, SYT7, SYTL1, TADA1, TAF3, TANGO2, TAOK3, TBC1D19, TBC1D2, TBC1D21, TBCCD1, TBCD, TBCE, TCEA3, TCEAL8, TCF7L2, TCOF1, TCP1, TDRD9, TEAD4, TECTA, TEKT5, TENM3, TENM4, TENT5C, TEP1, TES, TET2, TET3, TEX29, TEX30, TFAP2C, TFDP2, TFEB, TGIF1, TGIF2, TGIF2-RAB5IF, TGM1, TGM4, TH, THRA, THSD4, THSD7B, THUMPD1, TIGD4, TIGD6, TINAG, TINF2, TIRAP, TJAP1, TLCD2, TLL2, TM4SF19, TMA16, TMC5, TMED1, TMED5, TMEFF2, TMEM108, TMEM120B, TMEM132C, TMEM132D, TMEM150C, TMEM175, TMEM178B, TMEM243, TMEM255B, TMEM266, TMEM40, TMEM44, TMEM63B, TMEM63C, TMEM67, TMEM69, TMLHE, TMTC2, TNF, TNFRSF6B, TNIP1, TNNI3K, TNPO1, TNR, TNS1, TNS2, TOLLIP, TOM1L2, TOMM20, TP63, TPD52L1, TRABD, TRABD2B, TRAF2, TRAM2, TRAP1, TRDN, TRIL, TRIM33, TRIM47, TRIM7, TRIOBP, TRMT1, TRMT10A, TRPV2, TSHZ2, TSPAN16, TTC28, TTC39C, TTC7A, TTF1, TTLL1, TUBB, TUBB3, TULP3, TXNDC11, TXNRD1, TYK2, TYR, TYW1, TYW1B, UBA2, UBAC1, UBASH3B, UBC, UBE2D2, UBE2E1, UBE2H, UBE2R2, UBE4B, UBR3, UCK2, UGGT2, UGT2B10, UGT2B15, ULK1, UNC119, UNC13C, UQCC2, UQCR10, URGCP, URGCP-MRPS24, URI1, USB1, USO1, USP32, USP34, USP45, USP49, USP6NL, UST, UTP4, UTRN, UVSSA, VAMP2, VBP1, VCAN, VPS13A, VPS13B, VPS13C, VPS13D, VPS50, VPS53, VSNL1, VSTM4, VTN, VWF, WASF1, WDFY3, WDR4, WDR45B, WDR62, WDR7, WDR70, WDR81, WHAMM, WIPI1, WNT1, WNT10B, WSCD1, WTAP, WWC2, WWOX, WWP1, XKR4, XKR6, XPNPEP3, XPR1, XRCC5, XXYLT1, YEATS4, YES1, YPEL1, YTHDF3, YY1AP1, ZBED5, ZBTB18, ZBTB2, ZBTB20, ZBTB4, ZC3H14, ZDHHC1, ZDHHC21, ZFAND1, ZFAND6, ZFAT, ZFP1, ZFP14, ZFP30, ZFP90, ZMAT5, ZNF100, ZNF148, ZNF215, ZNF22, ZNF226, ZNF236, ZNF248, ZNF319, ZNF331, ZNF337, ZNF33A, ZNF343, ZNF367, ZNF385A, ZNF385B, ZNF420, ZNF423, ZNF43, ZNF436, ZNF484, ZNF503, ZNF512B, ZNF529, ZNF614, ZNF653, ZNF664, ZNF704, ZNF713, ZNF721, ZNF740, ZNF791, ZNF804A, ZNF827, ZNF830, ZNF844, ZNF878, ZNG1E, ZNG1F, ZNRF1, ZSCAN22, ZSWIM6

Column: 41420_2024_2230_MOESM6_ESM.xlsx-Table_S5-Unnamed_2
Genes (245): ABCB6, ABL1, ACKR3, ACTB, ADCY8, AGBL5, AGPAT3, AHDC1, AKAP1, ANKEF1, ANKRD12, ARHGAP10, ARL16, ATF3, ATG3, ATL2, ATOH8, ATP2B2, BBIP1, BRSK2, BTBD7, CATSPERZ, CCDC70, CDC42BPA, CDCA2, CDHR2, CDHR5, CDON, CFAP90, CHCHD6, CHRNB2, CIRBP, CITED2, CLEC4E, CLK1, CMKLR2, CNGB3, CNTNAP5, COL4A2, COL5A2, COX18, CREB5, CRY1, CSNK1D, CWC22, DCAF7, DCANP1, DCUN1D3, DDAH1, DDIT4, DDX46, DHX9, DNMBP, DUSP4, EBF1, ECHS1, EEF2K, EFCAB11, EPB41, ERCC6, ESRRA, FAF2, FAM120B, FAM131A, FAM174B, FAM174C, FAM178B, FARP2, FBF1, FBXL14, FHIT, FIGN, FOSB, FOXK1, FRAS1, FRMD4A, FYB2, FZD7, GALNS, GAP43, GAREM1, GNPNAT1, GPSM2, H2AC25, H2AZ2, H2BC26, HACE1, HAUS5, HBP1, HGS, HIF1AN, HOXC5, HOXC6, IFRD1, IFT43, IGFBP4, IL1RN, IRF7, ITPR2, JARID2, JMJD1C, KAT6B, KCNJ4, KCNN1, KCTD9, KDM7A, KIAA1671, KNDC1, LBH, LGR6, LIN28A, LMO7, LRRC45, LRRC8C, LRRK2, LRRTM4, LYRM1, MAP2K1, MAP4K5, MAP7D1, MARK3, MICAL3, MPG, MPP2, MSI2, MSL1, MYCL, MYO16, NCAPG2, NDUFB8, NFE2L2, NIN, NISCH, NLK, NLRP13, NOTCH4, NR6A1, NUFIP2, OR51Q1, OSBPL2, PABPC1L, PCBP3, PCDH7, PCDH9, PEX7, PGK1, PHF21A, PHIP, PIAS1, PIP5K1C, PLBD1, POLD2, POSTN, PPARG, PPP5C, PRIMA1, PRKCZ, PRR11, PTCHD1, PTK2B, PTPRR, RAC3, RAD51, RANBP9, RBM17, RBM26, RBM33, RBM38, RERE, RFTN2, RHBDF1, RHOU, RIF1, RNF44, RPS18, RPS6KB1, RRP1B, SAMD4A, SAXO2, SCAMP1, SCAPER, SCN1B, SEC31B, SEL1L3, SEMA3G, SERINC2, SH3GLB1, SHB, SHOC2, SKA2, SLC25A28, SLC35A5, SLC35B3, SLC6A11, SLC6A6, SLMAP, SMAD9, SMG9, SNAP23, SOWAHC, SP4, SP8, SRP68, SS18, ST3GAL3, SYNJ2BP, SYNJ2BP-COX16, SYTL2, TAF12, TAFA1, TDP1, TEAD1, TENM2, TG, TGFB3, THAP4, TIFAB, TLK2, TMC6, TMEM214, TMEM242, TNNC1, TOB2, TPCN2, TPO, TRAPPC3, TREH, TRIM35, TRIM8, TSC22D2, TSPAN5, TTC39B, TTL, TUBD1, U2AF2, UBE2Q1, UCN3, USH2A, WASF2, YEATS2, ZFHX3, ZNF106, ZNF608, ZNF835, ZUP1
